Source: Rummagene, which extracts columns of genes from supplementary tables. Genes are given as human symbols even where the study used another organism, and not in the table's order.

Genes (20): FZD1 FZD10 FZD2 FZD3 FZD5 FZD6 FZD7 FZD9 GPC4 LGR4 LGR5 LRP4 LRP5 LRP6 MUSK ROR1 ROR2 RYK VANGL1 VANGL2
Column: 41467_2018_Article_4042.nxml--Receptor
Caption: analysis was carried out using the OncomineTM database. FZD4, FZD8, and PTK7, but not FZD**2**  Wnt receptor expression in prostate cancer cell linesFZD1FZD2FZD3FZD4FZD5FZD6FZD7FZD8FZD9FZD10VANGL1VANGL2ROR1ROR2RYKPTK7LGR4LGR5LRP4LRP5LRP6GPC4MUSK

Paper: PMC5931552
